Gene lists read by software from the paper's tables and supplementary files (Rummagene). Names were converted to human gene symbols, whatever the organism studied; row order is not kept.

Genes (34): CDKN2A, MUC1, TXNRD1, RGS4, SRXN1, ZFP69B, ALOX15, DDIT4, ATP5MC3, NF2, AKR1C2, XBP1, NOX5, GOT1, ULK2, PCK2, EGLN2, SLC2A6, NNMT, FADS2, HSD17B11, DUOX1, HILPDA, GCH1, DNAJB6, MT1G, MAP1LC3A, PRKAA2, ISCU, ALOXE3, YWHAE, NFE2L2, LPCAT3, TFRC
Column: DataSheet1.docx-2-PTGS2

Genes (34): AKR1C3, BMAL1, CARS1, BACH1, NRAS, GABARAPL2, AIFM2, MIOX, SRC, STEAP3, PLIN4, ACSF2, PEBP1, ACSL4, ACSL3, IFNG, SLC2A8, CISD1, ATP6V1G2, PRKAA1, GPX2, SCD, HSPB1, AGPAT3, SAT1, PHKG2, ATF3, SLC7A11, MAFG, TXNIP, DUOX2, GABPB1, ENPP2, CS
Column: DataSheet1.docx-2-DUSP1

Genes (34): G6PD, EGFR, SLC2A3, OTUB1, HIF1A, AURKA, LAMP2, BNIP3, BAP1, SOCS1, KRAS, GLS2, SLC1A4, HIC1, SLC2A12, VLDLR, SETD1B, RB1, ACO1, KEAP1, FANCD2, ASNS, VEGFA, IL33, DRD5, EMC2, CDKN1A, IREB2, ANO6, STAT3, VDAC2, GABARAPL1, SLC3A2, LONP1
Column: DataSheet1.docx-2-NOS2

Genes (31): EIF2S1, OXSR1, HMGB1, ALOX15B, DRD4, HMOX1, MAPK3, FTMT, ATG16L1, NOX1, HERPUD1, ALOX12, STMN1, PGD, JUN, FH, PML, CD44, ZFP36, GPT2, CBS, MTDH, GDF15, TSC22D3, HRAS, CDO1, HSF1, ABCC1, ATG5, FTH1, LPIN1
Column: DataSheet1.docx-2-NCF2

Genes (33): HAVCR1, ELAVL1, CISD2, HSPA5, IDH1, TFR2, TUBE1, RIPK1, GCLC, SELENOS, ATF4, ULK1, MYB, HBA1, TNFAIP3, MAP3K5, SLC2A14, EPAS1, RRM2, MTOR, DDIT3, PROM2, WIPI1, CA9, PSAT1, TF, TRIB3, BECN1, SLC40A1, PIK3CA, ATG7, CYBB, MAPK1
Column: DataSheet1.docx-2-MT3

Genes (33): TFAP2C, ANGPTL7, ATG3, LURAP1L, IL6, SIRT1, NGB, NOX3, CAPG, FLT3, NFS1, CHMP5, GPX4, ACVR1B, YY1AP1, TLR4, MAPK8, SLC38A1, NCOA4, PRDX1, ZNF419, TMBIM4, ATG13, WIPI2, MAPK14, EIF2AK4, BRD4, JDP2, FTL, TP53, BID, SQSTM1, ARRDC3
Column: DataSheet1.docx-2-UBC

Genes (34): DPP4, CEBPG, NQO1, SLC1A5, TGFBR1, SLC2A1, MAPK9, CHAC1, CXCL2, ATM, CHMP6, ALOX5, ATG4D, SP1, AKR1C1, RELA, ZEB1, SLC7A5, SCP2, KLHL24, RPL8, ALOX12B, HNF4A, FBXW7, PLIN2, HAMP, SESN2, SNX4, PRDX6, NOX4, CAV1, TP63, HELLS, PANX1
Column: DataSheet1.docx-2-ALB

Paper: PMC11263038
